Paper: PMC10901860
Gene lists read by software from the paper's tables and supplementary files (Rummagene). Names were converted to human gene symbols, whatever the organism studied; row order is not kept.

Column: 41598_2024_54752_MOESM1_ESM.pdf-14-State
Genes (14): CASP4, MCAT, WHRN, KY, AR, ADK, ELANE, GNE, MITF, MTR, CD44, FLT3LG, AQP1, NDP
